Paper: PMC10035516
Source: Rummagene, which extracts columns of genes from supplementary tables. Genes are given as human symbols even where the study used another organism, and not in the table's order.

Column: crc-22-0295-s02.xlsx-Data_S1-Unnamed_1
Caption: Profiling of 295 cancer relevant proteins of which 63 were in a phosphorylated state (**Supplementary Data S9**)  Supplementary File S1 Data S1-S9  Click here for additional data file
Genes (371): HEG1, EVC, TNFAIP6, MTPAP, EHD3, SPON2, SYNPO2, CTSK, GZMA, FBN1, NIBAN1, PXDN, MPDZ, ZNF34, RAB34, HLA-DPA1, MFAP4, RGL1, EMILIN1, EFEMP2, ADAM8, HSPB2, PDGFRB, CLEC1A, FILIP1L, LTBP2, COX7A1, COL12A1, DUSP1, AIF1, SLC24A3, COL4A2, GBP1, MRC2, TGFB1, TMEM200B, PDPN, HLA-DQA2, CD248, LRRK2, ITPR1, IL4I1, S1PR3, ASPN, JAZF1, CLMP, COL6A2, TRAP1, CCN1, DNAAF9, HLA-DMA, COPZ2, GNG11, CDNF, CLIC4, TMEM119, ETV1, THY1, ARMCX1, CYRIA, SLFN11, DCN, LCP2, MMP2, PCOLCE, GREM1, COL5A2, NCF1, TLR2, PLXDC2, LEF1, CYS1, LIPA, TAS1R3, NALCN, MS4A4A, GIMAP4, DPYSL3, CTSB, SPATA18, F2R, TLR1, COL8A1, SSPN, OLFML2B, CLEC2B, CTHRC1, NAP1L3, LTBP1, PYGO1, C1QTNF5, DOCK10, FYB1, C8orf82, NOTCH3, CHST1, RUNX1T1, SHISA2, IGFBP5, COL8A2, COL1A2, CCDC8, MDFIC, DEGS1, CAV1, BNC2, GNB4, HLA-DRB3, DRAM1, HOPX, CHST11, MS4A6A, CLIP4, TNFSF12, RARB, VAV1, RGS1, GUCY1A1, TIMP2, MITF, HCLS1, COL6A3, TMEM130, CYTIP, EPHA3, DSE, SLAMF8, FPR3, TAGLN, TSHZ3, CCR1, CMKLR1, HLA-DMB, TMEM204, GLIPR1, EMP3, AOC3, ZNF469, PHYHIP, ANXA1, CNN1, MAFB, GFPT2, LST1, RFTN1, SYNDIG1, COL6A1, FERMT2, FGFR1, RUNX3, HLA-DQA1, BLID, ATP10A, LUM, B4GALNT1, PODXL, EHD2, MSRB3, VSTM4, CXCR4, INHBA, SLC1A3, RCSD1, SLC15A3, AEBP1, C1QB, TLR7, SGCA, IFI16, WNT2, C14orf132, DOK6, C11orf96, MMP11, LCP1, STON1, TAFA5, SNAI2, CCL18, SETBP1, EDNRA, LOXL2, LGALS1, IL1B, SUSD6, KCNE4, MCL1, SLIT3, LRRC32, HIC1, ARHGEF6, GPX8, TRO, CYBB, MOXD1, TGFB3, CDH11, PMP22, EDIL3, VASN, NEXN, JCAD, ANGPTL2, ACTA2, TIFAB, ZEB1, SPARC, THBS2, CH25H, COL13A1, RNF144B, HLA-DRA, COL5A3, CPZ, BLVRA, SLC39A4, GMFG, NTM, FCGR2C, ITGBL1, LY96, GPNMB, CST2, FOXL1, LOX, ICAM1, PALLD, CSF1R, CPEB1, SIGLEC10, HTRA3, COMP, GAP43, GPR65, CCL4, ZEB2, ANTXR1, GPR68, WNT5A, ITGA11, IRAG1, ITGA10, SGCD, IGFBP7, GGT5, MCAM, ITGAM, PRRX1, FIBIN, PRRX2, COL10A1, EBF1, MGP, GJD3, COL4A1, VSIG4, MEIS1, ENG, GJC1, SULF1, CFDP1, PTGIR, GLT8D2, PLPP4, LAPTM5, HCST, FSTL1, NOX4, ANGPT2, LAYN, PKNOX2, FBLN2, LILRB2, SPART, DACT1, SFRP4, RHOH, SPOCK1, IRAK3, HTRA1, A2M, ADGRF5, LAMA2, DLC1, ITGA1, KLF9, NFKB2, VWF, FBLN5, PLAT, TSC22D3, TYROBP, CLIC2, MICU3, CALD1, CD163, DEPP1, MS4A7, FCGR2B, GLI3, NRP1, ARL4C, CCN2, COL15A1, ANKRD26, GRP, CAVIN3, BCAT1, TRIM22, ALOX5AP, HAVCR2, CDK14, CD109, HLA-DPB1, EFS, KIRREL1, ZNF485, CCR5, SAMSN1, SPARCL1, MXRA5, COL1A1, SLC12A4, TCF4, AKT3, JAM3, ISLR, LOXL1, MXRA8, DZIP1, ARHGEF25, ZNF521, TUBB6, MAP7D1, TRPV2, RAB31, NCF2, DKK3, PDGFRA, DOCK4, C1QA, MRAS, DACT3, VIM, EGR2, LDOC1, KANK2, UNC5B, HMCN1, SCARF2, VCAM1, COL3A1, COL5A1, FRMD6, LMOD1, SLC2A14, BATF3, GLI1, VEGFC, FAP, SGIP1, TWIST1, CYP1B1, SLA, H3C2, FCGR3A, PLEKHO1, VCAN, GUCY1B1, CCDC88A, SRGN

Column: crc-22-0295-s02.xlsx-Data_S3-Supplementary_File_S1
Caption: Profiling of 295 cancer relevant proteins of which 63 were in a phosphorylated state (**Supplementary Data S9**)  Supplementary File S1 Data S1-S9  Click here for additional data file
Genes (10): IL13, SPDEF, TGFB1, SMARCA4, IFNG, TNF, TP63, IL27, FBN1, HIF1A

Column: crc-22-0295-s02.xlsx-Data_S5-Supplementary_File_S1
Caption: Profiling of 295 cancer relevant proteins of which 63 were in a phosphorylated state (**Supplementary Data S9**)  Supplementary File S1 Data S1-S9  Click here for additional data file
Genes (200): VIM, ID2, CDH11, PLOD1, P3H1, FAP, PDGFRB, FBN2, DCN, GADD45A, COL4A2, JUN, MYLK, ELN, CCN2, COL1A2, DPYSL3, COPA, LAMC2, LGALS1, CXCL6, CADM1, SGCG, ANPEP, IGFBP2, GPC1, GPX7, MGP, BDNF, FBN1, CAPG, DST, SGCD, COL11A1, MAGEE1, CD59, TIMP1, FSTL3, THY1, TGFBR3, AREG, SAT1, POSTN, ITGA5, LOXL2, LAMA1, FOXC2, COLGALT1, FZD8, MCM7, BGN, SGCB, VCAN, PDLIM4, COL4A1, DKK1, OXTR, ENO2, FLNA, FUCA1, IGFBP3, DAB2, LRP1, RGS4, MMP14, SFRP1, PTHLH, PRRX1, MSX1, TGFB1, THBS2, VCAM1, COL12A1, ITGB3, SNAI2, PMEPA1, IL15, CAP2, SLIT2, ABI3BP, CXCL1, CXCL12, PLOD3, LOXL1, CRLF1, LUM, COL16A1, COL1A1, MMP2, CALD1, TAGLN, COL3A1, IGFBP4, NOTCH2, GLIPR1, CD44, MYL9, FBLN2, IL6, MFAP5, WNT5A, COL7A1, CCN1, BMP1, ACTA2, PVR, SERPINE1, PCOLCE, MATN3, MEST, SFRP4, FN1, TNFRSF11B, ITGB5, IL32, APLP1, LAMC1, WIPF1, CDH6, MXRA5, SLC6A8, HTRA1, COL5A1, PLAUR, GEM, CALU, FAS, VEGFC, PCOLCE2, PPIB, BASP1, SCG2, LOX, TFPI2, TGFBI, TIMP3, SPP1, SDC4, GADD45B, LRRC15, LAMA2, ECM1, FGF2, SERPINH1, NNMT, COL6A2, RHOB, NID2, ITGB1, GREM1, MMP1, LAMA3, SERPINE2, EMP3, QSOX1, SNTB1, CDH2, SDC1, ECM2, ADAM12, FBLN5, FSTL1, MMP3, SPARC, INHBA, COL5A2, COL8A2, FBLN1, SPOCK1, TGM2, NT5E, EFEMP2, TPM2, NTM, SLIT3, TNC, EDIL3, PRSS2, PMP22, VEGFA, ITGA2, PFN2, TNFAIP3, PLOD2, MATN2, TPM4, TNFRSF12A, GJA1, ITGAV, COMP, CXCL8, THBS1, CTHRC1, COL6A3, TPM1, COL5A3, GAS1, FMOD, PTX3, FERMT2

Column: crc-22-0295-s02.xlsx-Data_S5-Unnamed_1
Caption: Profiling of 295 cancer relevant proteins of which 63 were in a phosphorylated state (**Supplementary Data S9**)  Supplementary File S1 Data S1-S9  Click here for additional data file
Genes (308): WWTR1, FN1, BNC2, TMPRSS2, EPB41L4B, GRHL2, SLIT2, CD163, GALE, FBLN1, MS4A6A, SRGN, TFF1, CSF2RB, OLFML3, ANK2, MAFB, CEACAM1, ESRP2, EPS8L1, TNC, ECM2, PALM2AKAP2, SPARC, FAP, TSPAN1, TFF3, RAB25, SERPINF1, FXYD6, CDS1, TJP2, KRT7, LAD1, SAMSN1, ZFPM2, IRF6, TCF4, OCLN, FGL2, DDR1, CAV1, PLXNC1, SLC35A3, BIK, TAGLN, TPD52, GDF15, TPM2, PTGIS, CYB561, GALNT3, ESRP1, SORD, LLGL2, CHRDL1, EMP3, LY96, STON1, GFPT2, ANGPTL2, CD24, FHL1, SRPX, SYNE1, ENPP2, PLLP, MYO5C, CLEC2B, HDHD3, RARRES2, EPCAM, MS4A4A, MUC1, DSP, TUFT1, DPYSL3, ADGRG1, GAS1, CDC50B, COL6A2, EPN3, CSRP2, SLC44A4, SPOCK1, AKT3, TSPAN8, AKAP12, RAPGEFL1, FERMT2, CTSK, KRT19, PLPP2, COL5A2, CAVIN1, GPM6B, DSG2, S100P, PTK6, POF1B, ERBB3, ARHGAP8, CHN1, TRPC1, ASPN, VCAN, MAP1B, EZR, TACSTD2, PTGDS, AZGP1, F11R, COL14A1, CLDN4, CRISPLD2, SLC16A5, MMP2, PRR15L, S100A14, DHCR24, CEACAM5, KRT8, MPZL2, SPARCL1, STYK1, JAM2, FGFR3, PCOLCE, SDC2, TMPRSS4, PRSS8, EHF, SFRP1, DPT, STAP2, PHLDA2, CEP170, ABHD11, TUBB6, VCAM1, SYT11, DSE, C1R, RBM47, CRYAB, MOXD1, CEACAM6, SYNGR2, JCAD, VIM, CXADR, MAPK13, COL15A1, SPINT2, TTC39A, TJP3, MPDZ, GLYR1, ARHGAP32, SPDEF, MEOX2, WIPF1, GUCY1B1, ITM2A, IGF1, CDH11, PTX3, RAB11FIP1, SERPING1, FLI1, ERBB2, KRT18, AP1S2, SFRP4, CEACAM7, PPL, PSCA, LRRC1, GMDS, MRC1, BGN, AXL, DCN, BSPRY, CYP1B1, SDC4, ARG2, SLC2A3, LSR, VAV3, SYNM, SNAI2, FUT2, FBN1, PDZRN3, FXYD3, MANSC1, OLFML2B, RECK, GNG11, HEG1, AP1M2, COL6A1, PKP3, KCNJ8, NR3C1, TWIST1, PTPRF, ZEB2, IL20RA, IGFBP5, MYO6, COLEC12, TOM1L1, MFAP4, CXCL12, IL10RA, CDK14, SLC67A1, SH3YL1, GALNT7, CORO2A, SPINT1, CDH2, RGS2, TMC5, PMP22, EVI2A, CLDN3, MYL9, PTPRC, CXCL13, SPAG1, GZMK, FAM174B, QKI, ABCC3, MYLK, UCHL1, FA2H, C1S, VSIG4, PLN, ZCCHC24, EXPH5, ZEB1, BCAS1, DDR2, NUAK1, CDH1, EPS8L2, EFEMP2, TUBA1A, GLIPR1, GREM1, ST14, MAF, SOBP, IFFO1, PERP, BICC1, PLEKHO1, ATP2C2, ELMO3, NQO1, MLPH, JUP, PLS1, LOX, MST1R, OVOL2, GIMAP4, CXCR4, CLIC4, FYN, CCL2, GPRC5A, FSTL1, CD2AP, F13A1, EFEMP1, TNS1, JAM3, FLRT2, TOB1, PDGFC, SACS, TOX3, CKMT1A, GIMAP6, TRPM4, CLDN7, CALD1, LHFPL6, CCL8, MAP7, ISLR, MYH10, RUNX1T1, ELF3, RNF128, NAP1L3, SCNN1A, AKR1B10, GEM, CBLC, VAMP8, FUT3

Column: crc-22-0295-s02.xlsx-Data_S5-Unnamed_2
Caption: Profiling of 295 cancer relevant proteins of which 63 were in a phosphorylated state (**Supplementary Data S9**)  Supplementary File S1 Data S1-S9  Click here for additional data file
Genes (167): PTGIS, TAGLN, CRISPLD2, VIM, COL14A1, PTPRC, VCAN, GFPT2, PALM2AKAP2, CALD1, HEG1, ANK2, IFFO1, ASPN, PCOLCE, STON1, MS4A6A, GEM, AP1S2, EVI2A, NUAK1, CDH11, MPDZ, OLFML2B, IGF1, RGS2, MAP1B, MRC1, CLEC2B, TPM2, RUNX1T1, FYN, SAMSN1, ECM2, SDC2, C1R, GNG11, MYLK, SPOCK1, SRGN, DDR2, WWTR1, DCN, BICC1, MFAP4, MYL9, PTX3, LOX, FBN1, JAM2, FN1, EFEMP1, SERPINF1, SRPX, ZFPM2, PDGFC, QKI, COL15A1, AXL, EFEMP2, NAP1L3, TWIST1, TNC, UCHL1, CXCL13, COL5A2, SLC2A3, SLIT2, COLEC12, FLI1, SYT11, FHL1, CYP1B1, ZCCHC24, GUCY1B1, CAV1, SPARCL1, BGN, DPT, CEP170, OLFML3, FAP, ANGPTL2, C1S, JAM3, MYH10, IGFBP5, GREM1, FLRT2, CAVIN1, GIMAP4, CRYAB, CLIC4, FSTL1, SFRP1, SPARC, FGL2, GZMK, SYNE1, GLIPR1, FERMT2, MEOX2, MS4A4A, PLEKHO1, CXCR4, F13A1, MAFB, CTSK, SERPING1, COL6A2, NR3C1, PTGDS, DPYSL3, SNAI2, WIPF1, CSF2RB, CHRDL1, MMP2, CDK14, TUBA1A, CCL2, BNC2, ZEB2, CCL8, ENPP2, VCAM1, MAF, FXYD6, PLXNC1, ITM2A, KCNJ8, CD163, FBLN1, PMP22, RECK, SACS, TCF4, VSIG4, JCAD, EMP3, AKT3, COL6A1, LHFPL6, CSRP2, CHN1, RARRES2, ZEB1, CDH2, GLYR1, SOBP, PLN, MOXD1, TUBB6, IL10RA, LY96, PDZRN3, GAS1, GPM6B, AKAP12, DSE, SFRP4, GIMAP6, SYNM, TNS1, TRPC1, CXCL12, ISLR

Column: crc-22-0295-s02.xlsx-Data_S5-Unnamed_3
Caption: Profiling of 295 cancer relevant proteins of which 63 were in a phosphorylated state (**Supplementary Data S9**)  Supplementary File S1 Data S1-S9  Click here for additional data file
Genes (130): ZHX2, CDH1, PLAT, FN1, FBLN5, SYK, FSTL1, SYNE1, CDS1, PRSS8, MAP7, ZNF165, LAMC2, DCN, SLC22A4, SRGN, ADAM12, DLC1, BIK, PTGER2, FAM169A, WNT5A, NREP, JUP, FGF2, CDC50B, KLK7, NRP1, PMP22, COL1A1, COL5A1, RGS4, FGFR2, MAP1B, DSG3, CD24, ANK3, GALNT10, SORL1, CXCL16, EPHA1, SERPINE1, KRT15, NR2F1, OCLN, SLPI, MMP2, ABCA1, CDKN2C, PPL, OVOL2, ST6GALNAC2, RECK, MME, GPX3, HAS2, ABLIM1, SYT11, VCAN, TPD52L1, LTBP2, MBP, TPM1, FBLN1, EPCAM, FST, TGM2, PLS1, PLXNB1, KLK10, LAD1, MYL9, ELF3, FGFR3, MPZL2, S100P, AGR2, PRKCA, DEPP1, ALDH1A3, ADRB2, NID2, TUBA1A, CDH2, FXYD3, CXADR, IL1R1, IL18, CTSV, CDH11, LSR, PLPP3, TAGLN, TSPAN1, PKP2, IFI30, SMPDL3B, TMEM158, PTX3, SLC27A2, PRRG4, RHOD, ZEB1, LTBP1, RAPGEF5, VIM, TFPI, SERPINB1, KRT17, FGFR1, LOX, LUM, COL6A3, SLC7A5, SERPINE2, TNFAIP6, GJB3, MTUS1, CDK14, CYP1B1, FBN1, SPINT1, IGFBP3, COL3A1, CCN2, EMP3, CA2, EML1, COL6A1, SPOCK1

Column: crc-22-0295-s02.xlsx-Data_S9-Unnamed_2
Caption: Profiling of 295 cancer relevant proteins of which 63 were in a phosphorylated state (**Supplementary Data S9**)  Supplementary File S1 Data S1-S9  Click here for additional data file
Genes (235): CHEK2, GATA3, NOTCH1, ERRFI1, ATG3, CCNB1, LDHA, TGM2, RAB25, PYGM, YWHAB, SRC, RAB11A, EIF4EBP1, MDM2, CCNE1, SDHA, UBAC1, RPS6KA1, YWHAE, BIRC2, NDRG1, TUBA1A, RPS6, EGFR, HIF1A, BCL2L11, PIK3R1, DUSP4, CD274, PREX1, IGFBP5, HSPA1A, ADAR, RB1, FOXM1, TSC1, BRD4, PPIF, XRCC1, SYK, MAPK8, PARP1, PMS2, MAP2K1, STMN1, ITGB1, BCL2, ATR, SMAD4, MAPT, PDGFRB, MT-CO2, RHEB, VHL, RPTOR, SERPINE1, ROCK1, PTEN, BID, ATM, INPP4B, BBC3, GLS, KDR, COG3, RAD50, FN1, TIGAR, MTOR, ESR1, XPA, NF2, HK2, EIF4A1, MSH2, EEF2, PIK3C2A, RPA2, MET, CXCR4, BCL2A1, IRS1, RICTOR, RBM15, CTNNB1, ATG7, NRAS, RAD51, RBFOX3, EIF4G1, STAT5A, PDK1, PLK1, PRKCA, TFRC, PTPN11, ERBB2, TP53, CDK1, XBP1, BAD, PCNA, KAT2A, VDAC1, TWIST1, MKNK1, SOX2, CD276, KIT, FASN, PARK7, NAPSA, LCK, BCL2L1, PRKAR1A, ARAF, HSBP1, ETS1, IGFBP2, COPS5, ERBB3, NFKB1, PXN, ITGA2, MAPK14, COL6A1, ACTB, YAP1, WEE1, IGF1R, SRSF1, GLUD1, AKT1, SLC1A5, PRKCD, TYRO3, ACVRL1, ELK1, ERCC1, PEA15, MCL1, PRKAA1, GAB2, E2F1, EEF2K, CHEK1, SDHB, BAP1, PLCG2, PTK2, MYT1, CCND1, STAT3, CDH2, GYS1, JUN, PGR, XIAP, CMC2, ABL1, YBX1, CLDN7, ERCC5, NRG1, L1CAM, TFAM, PDCD4, CDH1, MIF, CDKN1B, CCND3, ERCC4, FOSL1, BRAF, CD44, PDCD1, BECN1, BAK1, MYH11, VIM, VTCN1, PECAM1, GAPDH, ANXA1, CASP7, RPS6KB1, JAG1, AKT1S1, PKM, PRKCB, SCD, MAPK9, G6PD, DIRAS3, MAPK3, CDH3, NR2F2, NDUFB4, CASP3, MYC, HES1, AXL, CDKN2A, MAP2K2, SLC16A4, NOTCH3, FOXO3, DPP4, MMP2, DVL3, TP53BP1, H2BW2, MSH6, ARID1A, H2AX, IRF1, AR, CAV1, RAF1, CDC25C, SMAD1, YWHAZ, SMAD3, JAK2, KRT19, TSC2, TTF1, SHC1, CDKN1A, H3-4, BAX, EIF4E, ACACA, ANXA7
